Paper: PMC13494123
Gene lists read by software from the paper's tables and supplementary files (Rummagene). Names were converted to human gene symbols, whatever the organism studied; row order is not kept.

Column: IMT2-9999-e70163-s001.xlsx-S3-Unnamed_2; IMT2-5-e70163-s002.xlsx-S3-Unnamed_2
Genes (120): A3GALT2 ACER1 ACER2 ACER3 ALDH3A2 ALDH3B1 ALDH3B2 ARSA ARSB ARSD ARSF ARSG ARSH ARSI ARSJ ARSK ARSL ASAH1 ASAH2 B3GALNT1 B3GALT1 B3GALT4 B4GALNT1 B4GALT6 CDK2 CDK4 CDKN1A CERK CERS1 CERS2 CERS3 CERS4 CERS5 CERS6 CERT1 CPTP CSNK1G2 CTSA DEGS1 DEGS2 E2F1 ENPP7 ESYT1 ESYT2 ESYT3 FA2H FUT1 GAL3ST1 GALC GBA1 GBA2 GDF1 GLA GLB1 GLB1L GLTP GM2A HEXA HEXB KDSR MAPK1 MTOR NEU1 NEU2 NEU3 NEU4 ORMDL1 ORMDL2 ORMDL3 OSBP PLCB1 PLPP1 PLPP2 PLPP3 PPM1L PRKCA PRKCB PRKD1 PRKD2 PRKD3 PSAP RB1 RPP38 S1PR1 S1PR2 S1PR5 SAMD8 SGMS1 SGMS2 SGPL1 SGPP1 SGPP2 SLC33A1 SMPD1 SMPD2 SMPD3 SMPD4 SPHK1 SPHK2 SPNS2 SPTLC1 SPTLC2 SPTLC3 SPTSSA SPTSSB ST3GAL1 ST3GAL2 ST3GAL5 ST6GALNAC6 ST8SIA1 ST8SIA3 ST8SIA5 STS SUMF1 SUMF2 TERT UGCG UGT8 VAPA VAPB
